Paper: PMC7997000 (part 1 of 4)
Source: Rummagene, which extracts columns of genes from supplementary tables. Genes are given as human symbols even where the study used another organism, and not in the table's order.

Column: pgen.1009427.s011.xlsx-Whole_Blood-TF
Caption: SNP-TF-Gene interaction triplets in each tissue.(XLSX)  Click here for additional data file
Genes (212): POU2F1, ATF4, FOXP3, ZEB1, NR5A1, PPARD, NFYA, SHOX2, CBFB, NR2F6, RXRB, CTCF, IRF6, TCF7L1, AHR, NR6A1, HMGA1, FOXM1, ATF3, STAT2, FOXA3, ALX3, ELK1, PARP1, ZBTB33, EOMES, ELK3, HLF, HIF1A, ELF4, FOSL1, USF2, SRF, GFI1, MXD4, FOXO4, TGIF2, ZNF384, BRCA1, HOXB9, SP1, EGR3, SOX13, HSF2, YY1, TFDP1, HMBOX1, FOS, TCF3, HSF1, CEBPA, NFATC1, MAX, FOSL2, JUND, PPARG, GTF2A1, CNOT3, HIC1, TOPORS, MAFB, GTF2I, FOXO3, CEBPG, PKNOX1, TGIF1, FOXP1, NR2C2, TFEB, E2F1, ETS1, MEF2D, NR1I3, GABPA, ETV7, BRF1, GFI1B, STAT5B, ELF2, THRA, DMRTC2, TCF4, NFE2, FLI1, NFYB, DDIT3, NFIL3, MYB, SP2, NR4A1, TP53, BHLHE40, GATA3, CREM, E2F2, MYC, PBX2, LHX4, POU3F1, ZNF217, IKZF2, NFKB1, SOX6, NR1H3, POU5F1, DBP, ERF, ATF6, PRDM1, ZFX, GLI1, HES1, GATA2, CEBPE, TAL1, REST, E2F3, RFX5, TP73, PBX1, IRF2, HNF4A, BACH1, RELA, MAFG, FOSB, MAFF, JUN, ESRRA, BCL6, STAT6, NFYC, MZF1, CDC5L, MAZ, FOXJ2, XBP1, EGR1, HOXB4, RREB1, ZNF350, MYBL2, GATA1, E2F6, EGR2, KLF4, STAT4, STAT5A, RUNX3, FOXJ3, RXRA, CREB1, ZNF263, ARID5B, THRB, NFIA, FOXC1, ATF5, NFIX, LMO2, ZBTB7B, GLIS3, TRIM28, JUNB, NRF1, IKZF1, EBF1, MECP2, NFATC2, EP300, TCF7L2, ATF7, RORA, RARA, HBP1, MAF, NFIB, GLI3, E4F1, MXI1, SREBF1, HOXB3, GABPB1, HOXA2, POU6F1, IRF7, KLF12, NR3C1, SOX12, TFCP2, RFX2, CEBPD, NFATC3, REL, NFKB2, ZNF148, TBP, NR1H4, AHRR, E2F7, TFEC, MTF1, NHLH1, ELK4, ATF1, IRF3, IRF4, SPI1, TCF12, IRF1, GTF2A2, LEF1

Column: pgen.1009427.s011.xlsx-Whole_Blood-Gene
Caption: SNP-TF-Gene interaction triplets in each tissue.(XLSX)  Click here for additional data file
Genes (1202): DUS4L, CHRM4, AHDC1, HLA-C, SMG5, SLC23A2, ME2, EIF2AK2, IGF2, PHLDB1, DYNLT2B, FCER2, FBXO46, ERC1, CLTB, TRIP6, GNG8, AKAP12, DUSP11, MYO5A, FFAR1, TRAPPC1, CYB561, CXCL10, AMBP, RDH5, BOLA3, TMEM242, PPP1R15A, RFNG, AGPAT3, ZNF285, NMU, CXCL3, ZNF778, CISD3, ABCB8, TPPP, KLHDC9, RPL36AL, KIAA0319, CIAO3, THOC6, CEP170B, HPDL, PTK6, VSIG10, RNF32, TUFM, WDR55, KCND3, MAT2A, NICN1, FYCO1, YARS2, HPCAL4, PIGC, SPATC1L, SBNO2, MAP2K7, MRFAP1L1, NBEAL1, PLCH1, BLTP3A, LAMC1, STAMBPL1, WARS1, S100A13, CHID1, MICA, SSC5D, EBI3, LMAN2, SCO1, ITGA6, IFT27, OAT, MPC1, MPV17L, LGI4, SYNJ2, POLR2J3, PCLAF, SLC9A8, NUMBL, ELFN2, ADGRG3, THNSL1, CSNK1G2, MARK4, CTU2, NMRK2, ZBTB14, SH3GL1, TRAFD1, HSPA1B, SLC12A7, HOXA2, NOD2, ZNF738, ESYT2, POFUT2, ICE2, EHMT2, KIF11, ACLY, GPR83, BRAT1, GIPC1, RASIP1, MPL, CRHR1, MAPK12, PIK3R4, RDH13, ATP8B1, SLC45A4, DHX8, PVR, MVK, CLIC3, LILRA5, RPLP0, PRX, CEP350, DTNBP1, ZNF121, UBTD2, NCR3, PCYT2, POU3F1, ICAM1, MDC1, RIN1, RALGAPA1, SOCS3, KRTAP5-10, TNFRSF4, TTC34, FAM177A1, FAM53B, KISS1R, SPAG1, AANAT, CNTROB, AMIGO2, SIGIRR, TRIM26, MORF4L1, PDCD2L, IGSF8, DXO, TMEM106C, HIP1, BIRC7, ZNF703, FOXN3, CENPM, AASDH, HCN2, RPS18, TRIM39, RBP5, DRC7, MTHFSD, OR2B11, CFB, TCF25, IGFBP2, LRRFIP1, NR2C2, DEPDC1B, THEMIS2, MRM2, SMDT1, NPAT, PLLP, SHROOM1, TTC39B, BSCL2, IFT46, TTPAL, METRNL, HIRIP3, CLTCL1, LRRC47, ANAPC16, ZNF329, REV1, IFITM3, TBXA2R, UFSP2, ARL15, MAN1C1, DYNLT4, UNC13D, PDGFA, RAPGEF6, PPA1, XPR1, ZBED5, SNED1, COL27A1, PPM1B, PABPC1L, CDC37, SCML4, CCDC78, RETSAT, CHST1, FAM114A1, KIF1C, TTLL11, TUBA1B, ZRANB3, POLE, CLASRP, LRP11, ANKHD1, YWHAQ, MUC1, HLA-DQB2, GP1BA, TPRG1, VPS18, UQCR11, HLA-DMA, CA8, MAN2A1, ITGA4, FOXC1, RNPEP, ZNF235, PRR14, TRIM10, INPP5B, B3GNT7, TMEM51, ZFAND2A, VSIG10L, CTSC, UBXN7, SLC6A12, PRR13, TRIP13, PKP4, MED16, SEC63, CFD, RFX2, SPTAN1, CEACAM8, EPHA2, ADSS2, SIGLEC14, DNAJC4, N4BP2, POLR2E, KRT74, UPF3A, CCNI2, LONP2, FOXK2, COPS9, ZFPM1, KDELR3, RIN2, HLA-DQA1, TREML4, MATR3, AFG3L2, JMJD6, HILPDA, URGCP, BACE2, AKAP13, DDIT4, CDH23, TNXB, IWS1, KCNK15, GTF2H1, ISOC1, SLC4A8, PCBP3, CHD8, BET1L, CABP5, RNF169, TRPM2, GTF2H5, ING5, ENPP4, CSPG5, LFNG, CAPNS1, CSNK2B, SLC17A3, ZNF609, ZNF175, DERL3, EMC8, UBE2F, QTGAL, RPS15, AMMECR1L, CCDC18, IL27RA, P4HA2, BMI1, REPS1, CD63, HELB, APOL6, TMEM181, HSDL1, ETHE1, ARL16, RFWD3, SCAI, G2E3, LIN7B, INF2, MYO1D, NLRX1, OCEL1, HLA-A, RPS9, SNX11, ZNF594, LDLRAD3, MDP1, ZNF586, ZNF572, MINDY3, DDX39B, CTDNEP1, ANKRD13A, MUS81, LRRC23, PRPSAP1, WWP2, IRF7, DIPK1B, SOCS1, PHF7, EME1, LINGO3, COLGALT1, SCAMP1, SLC26A11, PASK, PAPSS1, RBM15, ARL14EP, TRIOBP, TOR4A, PCID2, PNKP, GDPD3, DNAJB1, DOCK9, TOP1MT, ABHD17A, B4GALNT4, DMAC2, DHFR, CRABP2, DNLZ, TLE3, GNA11, MYL5, CYBRD1, TLCD3A, CRAT, RELT, SIVA1, RGL2, RPP38, MLEC, LDHA, ARL6IP6, CYFIP2, AARS2, FAN1, RAD51D, RIPK1, SLC34A1, NIBAN3, PCMT1, PSMB8, WDR53, THG1L, BATF, NT5DC2, BIRC5, CASKIN2, IQCB1, ATP5F1A, EPHX3, PRICKLE4, EBPL, FAM3D, GGT5, NCAPD2, MYL12B, ENTPD2, ZNF552, PEX6, TCIRG1, MREG, TRAF2, BAIAP3, NDEL1, TATDN2, PROK2, DAPK3, CLIC1, PCP4, TAF4, HOOK2, PFAS, SGSM2, DMWD, FCRL1, SNX19, SCN2B, GIT2, MEX3D, KYAT3, ERO1A, ZNF117, IQSEC1, DHX37, PARD6G, COL9A3, DGCR2, TRADD, CMTM7, SERPINA11, RING1, RBMS2, GTF3C4, ZNF589, MS4A14, RIC8A, ZSCAN21, KCNK17, OGN, RYBP, BST2, RNF126, TIMM10, CPT1C, XTBD1, ABCD3, MAP9, BBOF1, MASTL, PLEKHA6, SRPK2, CAVIN1, SERTAD1, ZDHHC24, CST7, EIF2B2, ARID3B, TMEM121B, ANKRD16, ARL10, RAD54B, ZNF850, SPHK2, TTBK2, DZIP3, ZNF322, FCRLB, MRPS25, RWDD4, TXNDC17, TNFRSF17, FCN1, NPRL3, KREMEN2, KCNJ4, FOXRED2, FANCG, ANAPC11, SHISA4, THADA, ADARB2, PACSIN2, MRPL33, NFASC, KIF9, ACTR3B, MICU3, PMS2, BAIAP2L2, KCNMA1, TCP11L1, SPATA33, RPF2, KIF20B, NFIC, ARL4D, ACAP1, CCDC15, ARFGAP3, ATF1, SIRT1, KPNB1, DHCR7, NISCH, PADI4, CD48, SLAMF1, SYTL3, TIRAP, KLF13, SIRT3, FCRL2, ATG13, MAVS, BAIAP2, ZNF689, OMA1, USP39, ZNF213, MGLL, SFSWAP, ARHGEF11, CTSG, IRF3, LST1, ALG2, PDSS2, PEX5, ARV1, BPHL, RNF168, BROX, NR4A1, ST3GAL5, VPS36, ARTN, INPP5A, ZNF652, DGKQ, STEAP3, EYA3, NDUFAF3, MXRA7, RETREG2, DESI1, MYRF, RXRB, CAMSAP3, CD52, TMBIM6, RBM22, H1-10, MIGA2, SREBF1, PUS7, MLNR, ICAM5, UMODL1, CACNG6, TRMT6, RFFL, FBXL14, ZNF232, ARHGEF15, FCGR2A, DISP2, OASL, CELA2A, PLPP4, RMND5A, SUSD5, PARP10, C2, PDE6D, PM20D1, MCPH1, PRKD2, SYNGAP1, PDZD7, FCRL5, ROGDI, ANK3, NEMF, H3-3B, SAMD1, PIANP, ERMP1, ZBTB25, AMOTL2, ALOX5AP, NTNG2, FOXO6, RINT1, CLEC12A, RGS4, CLSTN3, KIAA1143, PWP1, TALDO1, NRN1, ZC3H3, ADGRL1, WHR1, ARF4, TENT4A, ATG9B, GSC, CLEC4G, ERCC6L2, FGFRL1, FRS3, ARAP3, MVB12A, SLC38A12, BLM, NUP88, EDAR, DYNC2LI1, UBE2D2, DUT, KCTD11, SUMO3, TAPBP, TRAF3IP2, PPP1CB, TRNAU1AP, AAAS, KIAA0753, GRAMD1A, MRPL36, ANKRD11, PDXK, TPSD1, MCM2, MAPK15, CYP4F2, HLA-E, NEK3, RALGPS1, LZTS1, CEP104, CCNJ, CARD10, AEN, RPS20, HLCS, HACD3, CCDC163, PLXDC1, LRRC37A, SLC25A12, ADNP, CCR5, ZNF627, ZFP90, DTD1, NSUN4, PHLPP1, ALCAM, LRRC32, ZBTB37, NDUFB9, HLA-B, HSPA1L, MEA1, GPR135, PSMD8, CDHR2, ZNF354A, CORO1C, GPR137, ABHD10, MCF2L2, MTOR, MAP1S, SLC25A29, GET4, SFR1, ATG5, GAA, NHEJ1, ICAM2, TRPV2, CCR1, NDRG2, ZNF550, CEACAM21, SEPTIN5, FFAR4, ACTR8, ELP5, SLC7A6, HERC2, WDR70, KCNB1, NUBPL, HEG1, GSDMD, DLL1, ZNF766, ASAH1, FGL2, SAPCD2, NCOA4, DAP, MANEAL, DVL2, TMEM79, DNAAF1, CRLF1, LRRC34, CCDC70, RNF24, ORC3, KIF19, HTRA1, CXCR4, AGPAT4, SEZ6L, CLDN23, TMED9, ENDOV, SYNGR3, ZBTB9, ATF5, NDE1, SV2A, GAPDHS, TUBA8, GIMAP4, CD82, ATP6V1C1, GCNT1, CD19, DDIT3, XYLT2, WDR5, TBC1D24, GRAMD1C, MB21D2, CLIC6, PICK1, CNR2, PCBP1, KBTBD6, LSM7, KDM1B, CLN6, SLC7A7, U2AF1L4, SFT2D1, PPIL4, RHPN1, SH3TC1, HHEX, KCTD10, SETMAR, ZNF836, RPS6KL1, SMAGP, PRR3, MIIP, NECAP2, UBALD1, FANCC, PPFIBP2, FAM216A, TACSTD2, DNTTIP2, BFSP1, ADAMTSL5, GRWD1, RNF38, ZNF709, PIAS4, ALDH5A1, HES7, KSR1, SAT2, PTGS1, DBP, VASH1, CD33, GPATCH1, NR2F6, SNAPC5, EI24, TTLL7, PRRT4, GIMAP2, SUMO2, HPS1, LILRB3, PLOD1, SERPINE1, AZU1, ZNF71, CLEC10A, PIGH, CYTH3, BMP8B, PEPD, HSF1, SIGLEC10, IL15RA, PLEK, MARF1, SDR42E1, KLF3, ANGEL2, SPSB2, YIF1A, ZNF649, ASGR2, GGPS1, DYNC1LI1, PTPRCAP, SASS6, IAH1, UBAC2, ULK2, BCL2L2, SGO2, ITPR3, C1QTNF1, DRC3, TMEM163, DDRGK1, GUCY1A1, PGP, TCFL5, NIPAL3, DENND11, TECPR1, OGFOD3, SIK1, CEP83, CSNK2A2, ITGA7, PLPP2, LRRC3, BTBD2, CDC123, TKFC, HDGFL2, ZC3H4, RAB11FIP1, ZNF628, GRAMD4, RBM43, MGAT5, EPB41L2, ABCA7, CAMK1G, ATP9B, RELB, NRXN2, C2CD2, VPS33B, ADGRE1, P2RX1, PLEKHO2, TEX30, TNRC6B, TBX15, TYW2, PURA, NEDD1, DNAJB6, MYBPH, FBXO2, HAS1, GPN3, TBC1D13, NUDT22, SLC35B2, NAGK, THAP8, COL5A3, ZNF581, BCAT2, APOM, NCCRP1, CCDC69, S1PR4, DNASE1L3, C8G, HEMK1, CDC42EP5, TSHZ2, KCNA2, CDKN2B, CTSB, VPS33A, ADD2, SCN5A, SLC25A11, GNB3, ZKSCAN1, ELAPOR1, ALS2CL, GDF9, FMN1, HCAR1, RASD2, G3BP2, CLK4, COG1, COG6, FADS2, SHISA8, FASLG, TRAPPC10, MADCAM1, S100P, MDGA1, MVP, PEAK1, ATP5PB, RAD51C, AGFG1, HMBS, PCCA, APBA1, MTG2, MLST8, MFSD12, HIGD2A, SLC29A3, SLCO3A1, THNSL2, ATRAID, HLA-DRA, CCT4, MEF2D, MCEE, GTSF1L, RSPH3, YWHAG, PRR4, LRRC8B, PAK1IP1, RTCA, RRM2B, TAP1, SCT, ERMARD, RPTOR, POLDIP3, NSD3, KLHL27, PAICS, AGER, RDH12, POLR1C, TSPAN4, RIC3, FIGNL1, OVOL1, OGFOD1, USP40, SLC39A3, LMNA, OBI1, IFRD2, MBTPS1, RHBDF2, LZTS3, ARHGEF18, SFTPD, TAF1C, GAB2, MRE11, CDC40, UQCRQ, LCLAT1, PHB1, FBXO22, CHRNA7, C2CD3, CLEC6A, SOX8, METTL16, TMEM69, COQ7, MIER2, GCAT, ADSS1, ALKBH6, SLX4, LXN, DNAI3, FLCN, NEFM, TRIM11, SNTB1, ZCCHC4, SLC10A4, GPR25, SEC23B, METTL3, CCDC7, TBC1D10C, LUZP1, MPST, IVL, SLC35E2B, PRDM4, TMEM145, ZNF555, COPS3, CCHCR1, TRIM37, WIZ, PTPN1, SET, SOAT1, EPHB4, VPS13D, MARS2, CSF2RB, SMPD2, SLMAP, ZNF780B, SLC22A5, SLAMF7, SLC41A2, TTC13, NCR1, RAB26, BRD2, GPR132, ZFR, IL15, DDX42, PARL, EHMT1, SEPTIN3, HEY1, SDHAF2, SPATA20, ETV6, LACC1, LARP7, YJU2, ASNSD1, EPB41L4B, ANKMY2, MPP2, ANKRD35, GYPE, CKAP2, CEP72, COL18A1, CLEC16A, CPEB2, ACCS, SENP6, PEX11G, PSMC3IP, MT1X, PARP16, GDF15, VAV2, POLR2L, NUCB1, LGALS9C, GPATCH4, XRCC1, GTF2I, ANXA4, H2AC15, RAD1, TXNDC11, DAGLB, H2BC3, PTPN12, TSLIG1, ENOPH1, HMGN4, NUP62, RPL13, ING4, UBA52, TIMM13, RASL10B, SLC16A3, OSCAR, ARL6IP1, ZNF300, ZFP57, ITGAM, ASPDH, AP2A1, LRIF1, SYT7, DOHH, SACM1L, ZNF264, ZNF442, GPX2, PAFAH2, CHEK2, NLRC5, ADCY5, NFATC1, CLEC4C, ABHD1, CD74, CCND3, LGI2, TRH, PGGT1B, PLXND1, DGCR6L, CENPT, CHI3L2, ERN1, LYRM2, LRRC8D, TRAPPC2L, NPDC1, LILRB4, POU2F1, PCMTD2, LHX6, CAPN15, LMTK3, MED27, CHCHD2, HLA-DQA2, UBASH3A, EXD3, SNRPE, ZNF737, ZNF48, FOXJ1, ANKRD9, ATG16L1, DSC2, ITPA, C1QTNF6, NBPF3, LIPM, ANKRD26, ZNF763, HLA-F, ACBD6, TLE6, NUDCD3, VEGFC, ZNF710, GATM, EDF1, TANC1, NTN5, CALCOCO2, MOSPD3, WNT5B, RTN4RL1, MCOLN1, HP1BP3, BICD1, TGS1, PSMD13, RBM47, CABIN1, PSMB6, TRAF3IP3, CREB3L4, KLHL5, CSK, ABHD11, HIF1AN, RPLP2, SSBP4, TPM2, ZNF384, ODAD1, ZNF468, RIPK4, NME4, SLCO4A1, RAB3IL1, ZFAND1, LETM1, YEATS4, NUP107, SSU72, CYP4V2, STAP2, NFKBIA

Column: pgen.1009427.s011.xlsx-Adipose_-_Subcutaneous-TF
Caption: SNP-TF-Gene interaction triplets in each tissue.(XLSX)  Click here for additional data file
Genes (81): NR2F6, IRF5, TFEB, NR4A1, MTF1, NFATC1, NFATC2, TCF7L1, FOSL2, XBP1, LMO2, E2F6, SIRT6, NFATC4, ZNF384, NFYB, MAFK, DEAF1, NFKB2, FOS, TP63, SRF, GATA3, EGR3, ETV7, MAX, PPARA, POU2F2, RXRA, RARA, REST, FOXC1, USF1, MECP2, SP2, AR, JUND, CNOT3, STAT5A, RORA, PAX1, TBX5, DLX5, RELA, RBPJ, JUNB, RUNX3, NFIA, HSF1, HOXA13, EGR1, RUNX2, JUN, PPARG, ERF, HIC1, SOX15, IRF4, TEAD1, ERG, SP3, MEIS1, NR2F2, TEF, ETS2, MEF2A, BRCA1, FOXJ2, CEBPA, TCF3, POU3F2, ELF2, BACH1, RXRB, STAT2, MXD3, IRF3, PITX3, SPI1, SREBF1, TRIM28

Column: pgen.1009427.s011.xlsx-Adipose_-_Subcutaneous-Gene
Caption: SNP-TF-Gene interaction triplets in each tissue.(XLSX)  Click here for additional data file
Genes (148): RTL6, SH2D4A, COL4A1, OTX1, DTL, TMEM160, DUSP8, MC5R, PCGF2, NECAP1, TSPOAP1, ZNF333, FCN2, CHRND, ASPN, ZNF597, MRPL10, SAFB2, TMEM198, PRSS22, ZSCAN29, NBR1, LZTS3, SHLD3, DESI1, CPNE1, RELB, SEH1L, NUP85, HSPA14, P4HTM, ZNF503, H2BC9, FRAT2, WEE1, ANKRD16, TTC16, KCTD17, ZNF75A, PARP6, SAXO6, ZBTB42, GPR75, ZNF229, MESD, SSNA1, CPSF3, METTL22, C9, BTNL9, GNPAT, ZNF564, ABCA8, TCIRG1, SIRPB1, RAD54L, ARL3, MYRIP, FARSB, MAN2B1, SPATA2, PODXL2, TICRR, FOS, PRSS27, SNX19, PCSK7, PHF12, STX11, ATG2B, RNF224, HSF2BP, IFNAR1, UPK3A, LGI4, HMG20B, CDPF1, RUSC2, DUSP1, TNFSF9, LIN7B, KIAA0040, KLHDC4, NOX5, AKNA, PDZD7, SNX5, USHBP1, BRD2, PON2, DSE, TAS1R1, ZNF684, PPP1R16A, RABL6, MOV10, SERGEF, HYOU1, ZNF512, PTGIS, TMX2, SNAP47, VGF, CCHCR1, CGRRF1, RIBC2, MKS1, ERGIC1, PPP1R35, CCNT1, SCGB1A1, ARHGEF28, MTMR7, EPCAM, WNK4, DOHH, TRAP1, GORAB, PEX16, NKAIN4, ADGRA3, EML6, LAMA5, MRI1, RPS11, EXOC7, ZNF200, FBXL20, SH3TC2, MCRIP2, P2RY14, LRRK1, IFITM10, DCXR, CENPK, EDC4, ARFGAP3, CTXN1, BRF1, STRN4, TAP2, BBS9, CELF1, GRINA, MAP4K4, SLC6A6, CMYA5, TTC38

Column: pgen.1009427.s011.xlsx-Muscle_-_Skeletal-TF
Caption: SNP-TF-Gene interaction triplets in each tissue.(XLSX)  Click here for additional data file
Genes (50): NFYA, STAT2, RBPJ, HSF1, CTCF, TFCP2, E2F3, VDR, TP63, EPAS1, JUN, RUNX2, MTF1, TFAP4, AR, MZF1, HIC1, ZNF589, PBX1, ZNF384, ELF2, ZNF148, MECOM, XBP1, TEAD1, NR1H2, SREBF1, NFE2L1, GTF2A1, NFYB, ARNT, REST, MXD3, ATF2, E4F1, SREBF2, MAX, MEIS1, BHLHE40, MITF, NR2F2, ATF7, GLI3, GTF2A2, RFX3, CNOT3, NR1I3, POU6F1, PPARA, ELK4

Column: pgen.1009427.s011.xlsx-Muscle_-_Skeletal-Gene
Caption: SNP-TF-Gene interaction triplets in each tissue.(XLSX)  Click here for additional data file
Genes (77): CAND2, NME4, CHTOP, ACTN1, SPAG8, GSPT1, ANKRD42, SCT, TIAL1, ZNF606, MAP3K5, TIMCC, RGS16, CD46, PRKG1, HMBOX1, TMEM177, SLCO3A1, SURF4, PRCC, CD2BP2, ETS2, ATP8B1, ITPKC, UQCC2, WDR4, TMEM51, MYO19, TSR1, SAMD10, MYB, SMIM19, KTN1, SPRY4, SBK2, ZFYVE21, ENO1, BRD7, C2CD2, HNRNPUL2, MORN4, RPLP2, NT5C, ANP32A, AGT, HSPBAP1, PNPT1, FBXO31, NMUR1, MAPT, TMED8, TCF19, TAPBPL, CMSS1, STK4, MOB2, PTPA, PSME3, TFF3, ATF5, SEPTIN10, KLHL5, ANKS6, DMAC2L, MACROH2A2, RHOBTB2, GPR137, BRF1, ARG2, WASF2, SIX4, QSOX2, ITGA6, PLCD4, VPS37B, ZNF572, RPL8

Column: pgen.1009427.s011.xlsx-Artery_-_Coronary-TF
Caption: SNP-TF-Gene interaction triplets in each tissue.(XLSX)  Click here for additional data file
Genes (13): STAT2, GABPB1, PARP1, IRX5, SOX4, ARNT, MZF1, NR4A1, EBF2, FOXO1, REST, MTF1, EPAS1

Column: pgen.1009427.s011.xlsx-Artery_-_Coronary-Gene
Caption: SNP-TF-Gene interaction triplets in each tissue.(XLSX)  Click here for additional data file
Genes (48): PRCD, RALGDS, STK16, KDELR1, GDF11, YBX3, FAM50B, TMEM44, RNF5, RGS1, TBCB, NRARP, ERVMER34-1, CAP1, TYW2, THG1L, KIF2C, B4GALT5, TXN2, TASOR2, SLC61A1, P2RY11, ZNF749, KLHL21, ZNF567, FHL3, NOXA1, KIAA0040, RBBP5, NMRK2, BRI3BP, MUTYH, MEGF9, CARS1, CCDC92, KCNB1, SGK3, NAIF1, STOML2, PNPO, POLB, TXNL1, G3BP1, MKRN3, PPP1R2, RAMP1, DNAJC17, TMEM80

Column: pgen.1009427.s011.xlsx-Heart_-_Atrial_Appendage-TF
Caption: SNP-TF-Gene interaction triplets in each tissue.(XLSX)  Click here for additional data file
Genes (107): RELA, MXD3, IRF3, CEBPB, GLI3, FOXO4, NR2F1, NFYC, MZF1, POU6F1, BHLHE40, ARNT2, TEAD1, RUNX1, MSX2, RARG, GLIS3, E2F4, TRIM28, RXRA, NFATC3, STAT6, E2F1, POU2F1, RFX5, CEBPA, E2F5, CBFB, CEBPD, RXRB, ATF7, ARNT, SREBF1, HSF2, TFDP1, NKX3-1, TFCP2, BRF1, DLX5, SP4, MAFB, EBF3, ZNF148, ESRRA, E4F1, ERF, GTF2A1, CNOT3, NFIX, YY1, RARA, ATF6, SATB1, NFKB2, HIC1, HIF1A, EP300, USF1, TFE3, RBPJ, TCF3, SOX13, TFEB, HES1, TCF7L2, EPAS1, TFAP2A, TBX15, E2F6, ATF2, ZFX, IRF1, ELF4, ESR1, PARP1, NFYB, TCF7L1, FOXJ3, GLI2, MXD4, NFE2L1, STAT5B, CDC5L, ZEB1, MTF1, NFATC4, HAND2, BACH2, MAZ, RORA, SP2, E2F3, SPI1, IRF8, RUNX2, MAFF, XBP1, NR1H3, IKZF1, JUN, RARB, TFEC, REST, TCF4, AR, PPARA, GTF2I

Column: pgen.1009427.s011.xlsx-Heart_-_Atrial_Appendage-Gene
Caption: SNP-TF-Gene interaction triplets in each tissue.(XLSX)  Click here for additional data file
Genes (384): H2AC8, GATA5, RAB36, PRKCZ, CALHM2, TAF1C, LDB2, IFT140, ZNF85, SIPA1L3, PCOLCE2, USP10, SNX19, LRPAP1, CCDC152, ZNF684, PIAS1, ZNF629, CITED2, FGD6, LEMD2, AAAS, ZNF221, TPRA1, RPL30, SRPK1, TBC1D8, C1R, ZDHHC14, PIK3R4, TULP2, PPP1R11, TCFL5, SSH2, CUL4A, AMPD3, RSPH3, RAB6B, JAZF1, ATXN2L, ADCY9, HOOK2, SGCG, PODN, SEC61A2, SIK1, JAK3, ADAMTS6, RNF215, RBP7, KRT8, CYB5D1, EGLN1, IL33, TMEM9, LIG1, RAD9A, LY6E, CEND1, SUPT20H, ZNF540, TCP1, DUSP1, DYRK1A, DKK3, KLHL41, PIWIL4, ACTR3C, ZNF813, CHST14, ZDHHC13, SBF1, TRIM13, NOSIP, VWA7, CLTC, PAK1IP1, ELOVL3, PSMA5, SOWAHC, ANKMY1, DNAAF5, NINL, ATE1, MB21D2, BTN3A3, GOLGA8A, MROH7, SUPT16H, GPI, MTUS1, NLRC5, ADAM9, NT5C, SZT2, ZFAND2A, NDRG2, H2BC5, BICD1, PRNP, TIMCC, ANO8, NDRG4, CRADD, ZFP14, ADGRB1, NF2, HSD17B14, ABCD3, ACOT11, ENPP5, MFSD6L, PRKAR2A, PXDC1, GPR108, SPATA33, MEDAG, ABITRAM, PAK6, TUBB4B, FXYD7, UBIAD1, NHSL1, RAC3, GSE1, LRRC28, NXT1, PNMA8A, MAP3K2, CEP192, UBE2F, MAP2K1, MEF2B, PLA2G7, BMP10, MAN2B2, MFAP4, FBXO25, HYCC1, UPF2, CDKL2, MALSU1, EVI5L, VAPA, R3HDM4, ZNF573, SLC10A7, LAMP5, STIL, ZNF396, THAP1, MRPL34, INCA1, ATAD3B, ABCF1, GET1, PLEKHM2, GRIN2D, TFPT, COL18A1, POLE3, CDK7, GAB2, IWS1, NCOR2, CDKN1C, HRC, PRPF18, PELP1, PEMT, ZNF677, PCYOX1L, TRIM7, GLTPD2, CHAF1A, SLC38A6, NTF3, MAF1, KCNC3, PPP1R18, C5AR2, SH3TC2, AMBRA1, CANT1, SDHA, MED31, TMEM14A, CCDC74B, CATSPERG, KCNE2, CPSF3, AGPAT3, DNAJC16, LZTS1, RNF175, FZD2, HRCT1, RRN3, ERFE, LFNG, STOX1, TNFRSF14, SIRT1, ST6GALNAC1, PAFAH2, DNAJB14, FXYD1, RUVBL1, ACSL6, SORD, ZNF343, CDH23, NKAIN2, SPATC1L, CAMK2N1, MRM3, ATXN10, USP39, TRAPPC6A, KIAA1549L, DPH7, SAE1, MMACHC, SCLY, RASGEF1C, AFAP1, RMND5A, CCS, TLCD2, TMEM38B, XXYLT1, SLC35E2B, ERLEC1, MED11, MED25, STAT5A, TMEM216, GPR161, NSMAF, IER3, PPP5C, NUDT4, GNPTG, CPNE2, KLHL26, LEKR1, HHIPL1, MICAL3, PGS1, UTS2R, STARD9, SMAD3, CHST6, PDAP1, COL6A1, PRLR, OR51E1, PTGES3L, ZNF529, ACTL6A, TRIM27, REM1, EMC3, NOLC1, TCAF1, IARS2, GBP4, ZNF836, PGP, DLG4, SHCBP1, GADD45GIP1, PPA2, KIF12, GTF3C3, ZNF101, KCTD7, RNF141, CCNO, CCDC28A, RPL18, HLA-DPB1, DUS1L, ANKRD18A, HELQ, CIDEA, SPHK2, MCCC1, FOXC1, TDP2, RPS16, LNX1, SCAND3, FA2H, FKBP3, AGAP3, NOP9, SLC39A14, ZNF480, SLC29A2, UNC5B, LCN12, CPLX3, OGFOD1, GMDS, EPB41L4B, NSUN2, MOCS2, PCK2, CLCN7, ZNF34, AGPAT2, GGCX, PARK7, ANKMY2, STARD5, FABP3, MVB12A, FBXL20, IL18BP, YAP1, GDF6, DENND1A, TLN1, GRB2, FCHSD1, IPPK, DRD4, DDIT3, PLXNA4, LGI4, PAK2, NRIP3, TATDN1, VEGFC, MSH3, GADD45B, TMEM200B, PACSIN1, ARSA, ZNF174, AGPAT5, WFIKKN1, PCM1, HAX1, MED16, ANKRD13D, MAP3K6, RHBDD2, RAB40C, EPB41L3, ZNF646, IL17RD, PML, ERBB4, ZNF502, ACVRL1, FHIP1B, SASH1, PITRM1, HYKK, GYS1, HIC1, ZYG11B, MOB2, UPB1, BET1L, PYROXD1, GYG1, AGFG1, HECTD3, PRKAG2, PCP4L1, SNX4, MARCHF9, SOCS2, YWHAG, CYP27A1, APC2, TPI1, NUP85, SSBP2, EMG1, ZIK1

Column: pgen.1009427.s011.xlsx-Adipose_-_Visceral_Omentum-TF
Caption: SNP-TF-Gene interaction triplets in each tissue.(XLSX)  Click here for additional data file
Genes (175): ZEB1, STAT6, EGR1, SOX9, MYC, DDIT3, ETV4, NFIB, HIC1, ELF2, CTCF, IRF4, NFKB1, SRF, SOX15, SPI1, NFE2L2, REL, TFDP1, ZNF217, NFATC1, MSX2, DLX1, HOXA6, MITF, LEF1, PPARA, TBX18, FOXJ3, PPARG, HAND2, FOXJ1, GATA2, MEIS2, NFYB, ELF1, GABPA, RARA, JUNB, EGR4, E2F3, FOSL2, SOX5, GCM1, NRF1, HMGA1, ESRRA, FOXL1, NFIX, RXRA, CNOT3, NR1I3, ATF5, STAT2, SREBF1, SP1, ZNF423, IRF3, GLI2, EGR2, HOXB6, PKNOX1, EGR3, NFATC4, MAFB, MEIS1, PRRX1, HOXB4, MZF1, ISL1, HOXA4, MECOM, ELK1, CEBPE, ZBTB7B, ERG, IRF2, BPTF, HIF1A, IRF1, SOX6, MEF2C, TCF4, TCF3, SP3, NFE2L1, ZNF148, USF2, NFATC2, RFX3, PAX8, CEBPA, TFAP4, HMX3, HOXB5, ZNF263, ELK4, NFIC, RBPJ, MAX, ATF1, RUNX1, EBF3, IKZF2, IRF8, NR3C1, HOXD9, FOXC1, ETV6, ERF, NR2F1, FOS, RFXANK, SIX4, STAT5B, RFXAP, EOMES, RARB, STAT3, FOXD3, CREB1, ETS2, SOX12, PPARD, TCF12, NR5A2, ARID5B, GABPB1, GATA4, HOXD3, RFX1, MSX1, ATF7, NR6A1, MAFA, HSF2, MTF1, GLIS3, NFE2, NR2F2, MAF, DMRTA1, ATF2, HLF, PBX1, HOXA5, GLIS1, ESR2, NKX2-1, NFIL3, FOSB, CEBPG, POU3F1, BACH1, STAT5A, KLF4, ZNF143, MXI1, ELF4, XBP1, IRX2, NR1H3, USF1, FOSL1, VDR, SOX10, TCF7L1, ARNT, SREBF2, CEBPB, AR, RARG, NHLH1, OTX1, RXRB

Column: pgen.1009427.s011.xlsx-Adipose_-_Visceral_Omentum-Gene
Caption: SNP-TF-Gene interaction triplets in each tissue.(XLSX)  Click here for additional data file
Genes (1035): RDH11, ZNF556, TCF20, NME3, C1QTNF1, EPS15L1, FAH, P4HTM, PSEN1, SLC38A6, NENF, AP2S1, MYRF, EHD1, FANCI, OAS3, TBX6, TONSL, SSU72, ULK1, ICMT, SPSB1, STARD5, SMU1, FAAH, MRPL58, NFATC2IP, ZNF320, EAPP, MYO5B, TTC9B, PPP2R3C, REEP6, ELANE, ZPR1, SNX13, IFIT3, TYW2, FARP2, RAB1A, C1GALT1, DNAH10, MGAT3, CAPN15, UCP2, EIF3D, FAM81A, P4HB, IQCN, ALDOA, NELFB, PTPRM, SNX29, GSS, GOLGA4, GPR137C, ZNF582, THBS2, NAMPT, CYP4V2, TOM1, DRG1, SSH1, EMP1, SLC19A2, NEURL1, LSM2, GALNT12, CCAR2, RPS21, TUBB2B, UGGT2, LRRC75A, HYI, TRARG1, FABP3, SEMA6C, NBPF1, DBF4B, BANP, HSCB, IQGAP1, CITED4, GSTO2, ZFYVE21, PHLDA3, GPS1, DUT, GNPDA2, PITPNA, IP6K2, AANAT, PDIK1L, AP3S1, YWHAH, PLAGL1, MBD3, ZC3H4, NR1D1, HEY2, AGRN, BBIP1, MED22, MXD3, AKAP6, NT5C3B, FAM171A2, ITGB7, ATXN3, TXNRD2, CLEC16A, PUF60, CTNNBL1, TES, FOXN4, IQCC, ICOSLG, PHF1, RPL36AL, PRXL2A, NEURL4, GRAP2, GRWD1, IFITM1, DIP2A, COMMD10, NPR2, NYAP1, FOXQ1, RECQL5, PEX12, DHX34, DENND4B, KMT2B, TSPO, HYKK, AK9, FZR1, DERL3, ESRRB, TANGO2, DOT1L, CD83, PRRT1, KIF7, SORL1, DRC12, HACE1, BIN2, LSS, SLC23A1, PFDN2, RFNG, TBC1D22B, THUMPD3, NELFCD, APOM, OXER1, WNK1, ZNF483, TPRA1, HIP1, FBL, MPDU1, GPN3, NADK, UBE2E2, NPR1, TVP23A, LRG1, SLC35E2B, TMEM135, AKT1S1, CASP8, VARS1, CDK5, GPBP1, CEBPE, YWHAG, MIDEAS, DAZAP1, DPP7, DROSHA, PMPCA, FYCO1, DKKL1, SMARCD1, PNPLA3, SCGB2B2, RIN3, USP10, UAP1L1, ZHX3, KLHL10, JUNB, DSCAML1, PCNX3, DHRS4, ELAC1, TRAPPC11, TMEM218, DENND11, TASOR2, EHMT1, ZNRD2, APOL2, PCMTD1, RPL19, COL13A1, ZNF324, RXRA, HOXC5, RIC8A, DPP3, SEMA7A, CCDC142, SYPL2, ADGRA2, GGN, TLE5, XRCC1, NOL6, ALOX5AP, HPN, HES7, CTSL, MRPL43, CIAPIN1, HSD17B11, ANXA6, ANKS3, TAF1C, DEAF1, ARL16, INO80C, ZFAND5, FAM174B, RNF5, TMEM44, MCM8, KRABD5, ARHGAP45, ZNF184, SAFB2, KDELR3, EIF4E, RPS9, UCKL1, HLA-DRB5, H2BC5, ZZEF1, SLBP, ATG4D, WRNIP1, PEAK1, MAP3K5, BTBD2, PLEC, SUSD6, TMEM108, HDAC11, C5AR1, PDCL, KIAA1143, LEMD2, IGHMBP2, TRIP12, PPARA, CCR1, PANK4, TAF5L, CDCA5, SLC25A3, UIMC1, WDR93, SHROOM1, SERPINF1, ZNF391, RABL6, EIF2B4, KIFBP, TSG101, TMEM248, CIMAP1B, PPP6R2, PISD, B4GALT5, SAMD1, TRAPPC4, ELAPOR1, CEP85, MED10, PIP4K2C, SRP9, LIG1, JRKL, LRRC45, ZNF783, ZNF564, DACT3, AKIP1, UBE2QL1, KCNJ10, LEPROTL1, HMGN1, FTH1, ADAR, PLEK2, ZWILCH, RAB8B, NET1, PTPRG, MPST, POLR3F, GRK2, YJEFN3, SNRNP48, CEP83, ELF2, CFAP43, DDX19B, KLHL11, ADRA2A, GNB1, GAB2, RBSN, CALD1, DHH, COMMD2, DCUN1D5, CSGALNACT1, GBGT1, POR, DNAAF5, NXF1, DNAAF1, GADD45B, NEK3, METTL18, ICAM4, SARAF, CC2D1A, GCFC2, CORO1A, MAPK3, BBS1, DIABLO, MDM4, TESPA1, CARS2, CHP1, ROR2, SLC66A3, IER5L, APOBEC3H, ANKRD16, LAMTOR5, PKN3, ABHD10, PEX26, ZNF160, HOXC6, FTL, ZZZ3, USE1, DNMT1, RHOG, ZSWIM7, STAU1, TOMM40, AK1, RER1, DDX11, BLOC1S4, RTF1, THBS1, ART4, ASTE1, TRIM46, PRKAG1, ZKSCAN1, FURIN, TRMT13, NUDT1, IL6R, LYPD3, ATP5MK, H2BC12, FAM53C, PIGC, WNT7B, CTDSP1, CUL1, STXBP2, OAS2, TRMT112, RNF166, CENPA, ASNSD1, RASA3, EML6, PGM2L1, SPAG8, SLC44A3, CARD10, PHOSPHO1, FAM13A, ALG8, SLC33A2, SMAD9, HIVEP1, SLC22A31, TALDO1, TEFM, SLC60A2, LZTFL1, NFKBIL1, ASCL2, TK1, RNPS1, MRPL36, POLR1A, CUTA, BATF, LRRC59, BRCA2, TMC8, MRPL44, CAPN2, OPA1, GON4L, PGAP6, SEPTIN8, SULF1, UBOX5, SIN3A, SNCAIP, IL33, PDGFRL, ZNF384, FARSB, COL5A1, SERPINE1, PPP6R1, RBFOX2, VPS9D1, BTBD6, RBP7, ABR, GGA1, KDSR, ZSCAN29, DIS3L2, SLC16A14, PLEKHG6, RINL, PRPH, DCUN1D2, WDR90, FDFT1, MMP15, FOXJ1, TNRC6B, TNNI2, GLUL, UACA, LGALS3BP, MRPL20, RDH13, MON2, PSME4, MRI1, DERL1, ZNF573, CTU2, KIAA0513, GPR85, SLC39A9, PCMTD2, EMC7, GOLGA8B, GNL1, METTL8, IP6K3, MSX1, PRDM16, ZFP36L1, ZMIZ1, POFUT4, SRM, EZH1, ALS2, IRAK1BP1, GNG8, MMRN2, PLEKHF1, NAGA, ZNF487, LST1, STIM1, SH3BP2, PPP1R14C, ICAM2, TAF6L, CCL23, HPS4, BRD3, ERCC1, RTN1, TMEM167B, PDCD6, TSHZ1, ZNF638, FCN2, TUFM, ANKRA2, LGI3, SIGLEC10, APOBEC3G, HIF3A, HSPA8, YIPF2, NPPC, SLC4A1AP, PHPT1, PLPBP, POLL, STON2, DOC2B, ANAPC4, ICAM1, SFTPC, FBXL6, COL7A1, AFDN, TDP2, TRDMT1, FDX1, ZDHHC14, SLC35E1, INTS4, MRPL28, FXYD2, SLC25A35, DHX8, SLC22A3, HOPX, FEZ1, CEP250, DNAJC12, DHX16, VIPAS39, TRIB3, FBXO16, MTX1, BBC3, ADCY4, CBX6, TYK2, METTL3, APOBEC3F, CLCNKA, SLC25A22, BTN2A1, GPR132, DLC1, TMEM216, NDUFV3, LRRC25, RCC1L, KPNA5, CETN3, RBMS2, MAD1L1, IGFLR1, FFAR4, MOCS3, TBC1D23, RHOQ, ARHGEF7, NBR1, ZCCHC10, PHLPP1, ATP6V0E1, HTT, CHST14, MAP2K7, MYOF, NGFR, DDX25, UBXN7, RNF40, RTL6, HOXB6, PARD6G, ERGIC2, CGAS, JUP, THAP10, FGF11, ZNF555, PHLDA2, ZNF805, NEURL2, KANSL2, RND2, IRF3, RAB3A, APC2, H2AC13, RTN4, ZNF790, PRKAR1B, KDM1A, BTN2A2, GUCA2A, ZFP14, PGP, ZNF329, LEFTY2, ALYREF, FCGRT, FASTKD5, SYNJ2BP, FSTL3, TMEM14C, ATPSCKMT, ZNF732, BATF3, NARS2, MAPK15, PITRM1, SPRYD4, GTF2F2, NTNG2, VPS18, PRDM15, ANP32B, NIP7, SAMD11, RBPMS, NCS1, DEDD2, PRKCB, DNAJC11, ATAD3B, PSMC3, MAU2, KATNBL1, NFATC4, EED, TMEM161A, KCNK6, RIMKLB, SCAF1, PEX3, KLHDC10, UBL3, POLR2L, DZANK1, LPCAT3, UBE2J2, GPR146, TXNDC15, CMTM4, TCEA2, PNPLA6, ARFIP1, PRRC2A, ENDOV, PDSS2, FAM227A, PEX5, FAM117A, VSTM2L, CINP, AKAP13, RPL37A, SCRN1, AFMID, ZNF677, MTHFR, MDH2, SNCG, PPP1R14A, TMEM116, MCMBP, POLE2, TRIAP1, RAN, SCLY, USP6NL, SSC5D, UBE2T, RAB5C, RBM4, IRF2BPL, C2CD4C, EPCAM, ZNF879, RAB14, ZNF70, IRF8, EPG5, DHX37, TEKT2, PPDPF, SPHK2, TRA2B, SLC25A25, EPS8L1, COL4A2, GRAMD4, CAP2, GRPEL1, TDRKH, LSP1, INPP5K, VWA7, RPL26L1, CREBRF, UBN1, ZNF410, TAPBP, TBC1D17, EML3, KASH5, IFNAR2, CHST12, ZBTB22, HPS6, GART, FKBPL, ZNF599, CLNS1A, STRIP1, ANKRD11, MX1, CD248, GLDN, POLR1B, PRPSAP1, FBXL20, ENY2, SUSD3, RPL8, NUP85, CCDC167, MIX23, RELB, CYSTM1, LILRA2, RGS17, SLC7A11, ZBTB21, STARD3NL, GALNT6, SRSF1, ADAM8, GTSE1, ANKFY1, SNPH, RPP14, ZBTB26, SHOC2, ZSCAN31, SMIM7, ZCCHC3, ALDH4A1, TTC9C, EFEMP2, DDX17, LMNA, UBXN4, VTI1A, RPS3, SERP2, KAT7, ZNF34, VAMP1, TATDN1, TLE2, TMEM234, MICU1, QPCTL, HMGXB3, ATP13A2, EVL, IL20, SLFN12L, DIDO1, DGCR6, CFAP44, DNAJC5, CNNM1, TAF1B, CANX, ZNF257, PAQR7, DERA, GAS7, ZEB1, RING1, MRPL2, SLC25A12, CGN, NEURL1B, CD300LB, XPO5, PMS2, NR4A3, POFUT2, RPL5, IPO9, ASB6, TSPAN15, MED26, KARS1, PAXBP1, CSNK2B, PPP1R1B, ZNF557, NMI, EIF2A, LLGL1, MNT, CD22, RHPN1, PEX16, DIPK1B, TRAF1, SYS1, CPLANE2, TLCD3A, TUBB4B, PRX, SUPT5H, ELN, IRAK2, IL17B, FBLN1, CIMIP2B, LIN37, RFX1, INIP, SRRM2, SOX8, GAMT, GSTP1, ZFP30, PPFIBP1, CYTH3, CYP4F12, BBS5, PTPN1, ZBTB7A, AMPD3, EGR3, C1R, TMED1, ATG4C, AAGAB, TTC39C, CSK, CSNK1D, NPHP3, PHC1, FGL2, SH3RF3, ERLN, PLVAP, DHRS11, PROCA1, MCM10, WRAP53, HLA-B, OAF, NUP88, ICAM5, ZNF491, AGPS, REXO1, LYPD5, RIT1, PACS1, DPAGT1, TSPAN12, MRPS25, MICB, RPS11, GSDMD, NECAP2, RAC3, CDC42EP5, TNF, DHX58, PRSS27, CYP2J2, CERS5, SF3A2, LCP2, DDRGK1, TNNT3, NFKBID, EIF4E2, EXOSC7, SPOP, ORAI1, PTBP2, ACOT4, CWC15, CUX1, RIC3, ITGB2, LARP4B, DDB1, TBC1D9, KLC1, TEN1, YJU2, KLHL33, NIPAL4, ZNF415, SLC2A6, AP2A2, CCDC92, LILRA1, RBM6, SAP30BP, KISS1R, SNX9, FAM114A2, BBS9, DYNC2I2, FBXO27, ACIN1, E4F1, TKFC, HOXD10, ZNF444, MT1X, MATN2, RFX5, KEAP1, HIGD1A, CCDC121, DUSP7, S1PR2, RRN3, TMEM208, CHMP4B, SRRM3, SOX7, CLMN, FAM107A, REXO4, DKK3, ATP8A1, FBXO38, GALNT16, ZNF385A, EMG1, CASZ1, APLP1, SPAG1, ATP2C2, SDR42E1, CRADD, UPP1, NDUFB9, TMEM119, TBCD, EME2, RPL22, PRR3, SEC23IP, ALDH6A1, ADAMTS2, ADAMTS12, MGAT4B, PJVK, ADAM9, PSAT1, TRAPPC10, SLC37A2, HLA-C, ENDOG, SUPT6H, CUZD1, TMEM59, DNAJC21, CCNE2, MCAM, DCXR, SLC19A1, SHARPIN, FARSA, TMC5, FLOT1, TPX2, LETMD1, VAPB, SPG7, SLC43A2, TBX18, ZBED8L, ZNF302, GSK3B, HR, CPT1B, AAMP, IL23A, GMEB2, SNAI1, NRXN2, FRMD4B, PRMT5, LZIC, TRAPPC5, PRICKLE2, HCK, TYMP, NARS1, ANKAR, TMEM102, RETSAT, HLA-E, FBXL16, TMEM107, BUB3, SERAC1, SIGIRR, CD302, ZNF404, CRPPA

Column: pgen.1009427.s011.xlsx-Ovary-TF
Caption: SNP-TF-Gene interaction triplets in each tissue.(XLSX)  Click here for additional data file
Genes (82): EPAS1, ELK3, NFIX, SOX18, ELF2, GATA2, PPARD, PRDM1, EP300, PAX8, MAZ, FLI1, SOX8, ZNF384, TFAP2A, BRCA1, USF2, E2F1, TAL1, ZNF423, NFATC1, GTF2A2, YY1, TRIM28, IRF6, STAT5B, REST, CREB1, FOXC1, MXD4, IRF7, FOXL1, GABPA, MYBL2, NFKB1, TBX18, LHX6, STAT2, THRA, HMGA2, GLI3, USF1, ETS1, PBX1, ERG, STAT4, RXRB, ZNF217, CREM, SOX3, STAT6, BACH2, TBP, NR1H4, PAX2, POU2F1, TCF4, NFIL3, RARA, EN2, E2F5, GLI1, TCF3, LMO2, XBP1, GLI2, MYCN, IRF8, SP1, NKX6-1, MECOM, ZEB1, MECP2, PPARG, HOXD1, NFIA, TCF7L1, BCL6, ELF1, NFATC2, HOXD9, KLF12
